Gene lists read by software from the paper's tables and supplementary files (Rummagene). Names were converted to human gene symbols, whatever the organism studied; row order is not kept.

Genes (20): BCL2, BCL2L1, CSF3R, GHR, IL12RB2, IL13, JAK1, LIFR, MCL1, MPL, MTOR, MYC, PIK3CB, PTPN6, RAF1, SOCS1, SOCS2, STAT3, STAT5B, TP53
Column: Table4.xlsx-Tab_S4-Table_S4_Significant_gene_STRING_output_of_node_interaction_scores_Confidence_0_700_maximum_number_of_interactors_20; Table4.xlsx-Tab_S4-Unnamed_1
Caption: Click here for additional data file

Genes (24): BCL2L1, CCND2, CDKN1A, CSF3R, GHR, IFNG, IL12RB2, IL13, IL6, LIFR, MCL1, MPL, MTOR, MYC, PIK3CB, PTPN11, PTPN6, RAF1, SOCS1, SOCS2, STAT1, STAT3, STAT5B, TP53
Column: Table3.xlsx-Tab_S3-Unnamed_2; Table3.xlsx-Tab_S3-Unnamed_4
Caption: Click here for additional data file

Genes (61): AKT1, AKT2, AKT3, BAX, BCL2, BCL2L1, CCND1, CCND2, CCND3, CDKN1A, CREBBP, CRLF2, CSF3R, EP300, EPO, EPOR, GFAP, GHR, HRAS, IFNG, IL12RB2, IL13, IL13RA2, IL15, IL2, IL21R, IL3, IL6, IL7R, JAK1, JAK2, JAK3, LIFR, MAPK1, MAPK8, MCL1, MPL, MTOR, MYC, PIK3CA, PIK3CB, PIK3CD, PIK3R1, PIK3R2, PIM1, PTPN11, PTPN2, PTPN6, RAF1, SOCS1, SOCS2, SOCS3, SOS1, STAT1, STAT3, STAT4, STAT5A, STAT5B, STAT6, TP53, TYK2
Column: Table1.xlsx-Tab_S1-Table_S1_Patient_s_group_and_RNA-seq_gene_expression_quantification_measures_in_terms_of_Transcripts_Per_Million_TPM_normalized_counts
Caption: Click here for additional data file

Paper: PMC10242111
